Paper: PMC11869541
Gene lists read by software from the paper's tables and supplementary files (Rummagene). Names were converted to human gene symbols, whatever the organism studied; row order is not kept.

Column: mmc3.docx-2-Name
Genes (6): RAC2, GAPDH, RIPK3, TNFRSF10B, MLKL, RIPK1
